Paper: PMC9675553
Source: Rummagene, which extracts columns of genes from supplementary tables. Genes are given as human symbols even where the study used another organism, and not in the table's order.

Column: IJO-70-3347.nxml--Gene
Caption: and the top 73 most significant low expression DEGs of GSE29801 are shown in **Table 3**  The top 73 most significant low expression DEGs of GSE29801 are shown in Table 3 with|LogFC|>2NPVFCRYMCRYAACCKTRHHKDC1ODAMLOC100130155FSTL5LOC645323HSD17B2MOXD1RAXC20orf186FABP7NRCAMC8orf47B3GAT1SLNDAPL1CRB1C4orf49PAX6MTTPSLC1A3ONECUT1MAPK4LIX1MAL2WIF1GPR37RASL11BDKK1PRSS35RNF182SLC38A1RPRMLPKIASPON1ONECUT2FAM19A4TNCATP6V1C2GFAPOXTRKCNJ10CALB1SIX6RELNGABRB1CPLX3KIAA1853PXDNLSLC1A2CLRN1GREM2RASGRP1CNTNAP2CDH2ZDHHC8PCTNNA2NOL4FAM123AGAD2GPR64FAM169AITGB1BP2NPTX1PET112LTTYH1SOX8BAI2FZD5
Genes (70): ADGRB2, ADGRG2, AMER2, ATP6V1C2, B3GAT1, BPIFB4, CALB1, CCK, CDH2, CLRN1, CNTNAP2, CPLX3, CRB1, CRYAA, CRYM, CTNNA2, DAPL1, DKK1, ERICH5, FABP7, FAM169A, FSTL5, FZD5, GABRB1, GAD2, GATB, GFAP, GPR37, GREM2, HKDC1, HSD17B2, ITGB1BP2, KCNJ10, LIX1, MAL2, MAPK4, MGARP, MOXD1, MTTP, NOL4, NPTX1, NPVF, NRCAM, ODAM, ONECUT1, ONECUT2, OXTR, PAX6, PKIA, PRSS35, PXDNL, RASGRP1, RASL11B, RAX, RELN, RNF182, RPRML, SIX6, SLC1A2, SLC1A3, SLC38A1, SLN, SOX8, SPON1, SRRM4, TAFA4, TNC, TRH, TTYH1, WIF1
